Gene lists read by software from the paper's tables and supplementary files (Rummagene). Names were converted to human gene symbols, whatever the organism studied; row order is not kept.

Genes (7): MYOG, PCNA, GAPDH, CDK2, YAP1, MYH6, MYOD1
Column: genes-13-00520.nxml--Gene
Caption: primers were synthesized by TsingKe (Nanjing, China). Primers are shown in Table 1 and **Table 2**  Gene primers used for qRT-PCRYAP1CDK2PCNAMYHCMYOGMYODGAPDH

Paper: PMC8949050
